Paper: PMC13337126
Source: Rummagene, which extracts columns of genes from supplementary tables. Genes are given as human symbols even where the study used another organism, and not in the table's order.

Column: ADVS-9999-e76205-s002.xlsx-Table_S6-geneID; ADVS-13-e76205-s002.xlsx-Table_S6-geneID
Genes (23): TTLL8, EIF5, PNKP, RIMBP3, SRP14, ZNG1E, SLC13A4, XRCC6, MAD1L1, PNPLA8, UPF1, CERS1, NUDT2, SNU13, CPT1A, PSTK, CYP4F11, SUN2, IL17REL, KATNAL2, SSTR5, NOP2, TFRC
